Gene lists read by software from the paper's tables and supplementary files (Rummagene). Names were converted to human gene symbols, whatever the organism studied; row order is not kept.

Genes (197): TIMM50, LUC7L2, RPL32, YWHAE, RPL6, RPL8, SLC25A5, NUCLEOLIN, U2AF2, PUF60, RPS15A, TFG, SERBP1, TRIM28, RACK1, RPLP2, FAR1, SNRPC, SYNCRIP, SNRPB2, HNRNPR, TRIM25, EEF1A1, BAG4, XRCC5, RPS24, RPS27, NRAS, RPL14, RPL29, PABPC4, RPS18, TUBB, PPP2R1A, RERE, UQCRC2, YWHAG, HRAS, RCN1, PURA, UBAP2L, MRPS27, DNAJA1, ILF3, COXFA4, DCAF7, IRS4, ILF2, CDC37, HSPA9, ACTC1, KRT1, CKAP4, RPL28, AFG3L2, HNRNPF, RPS17, RHOT2, KRT14, SDF4, SNRPN, SRSF6, HNRNPU, DHX9, H1-2, RPL7A, KRT2, SNRPD3, HNRNPAB, RPS3A, RPS14, RPS23, ATP5F1A, ATP5MK, RPL35A, HNRNPUL1, RPL5, TRIM21, LGALS3BP, ACTB, RPS29, PGAM5, TUBB4B, YWHAQ, RCN2, SNRNP70, NME1, AIFM1, SLC25A13, DDX17, CALU, KRAS, IGF2BP3, EWSR1, BRAF, SRSF2, KRT10, YWHAH, RPL19, PPFIBP1, HSP90B1, RPS5, CHCHD4, NDUFA9, RBM14-RBM4, SNRPF, TUBB2B, HNRNPDL, RAF1, SRSF1, RPS6, RPS4X, TUBB6, RPL36A, SRPK1, RPS19, HSP90AA1, NACA, H4C1, STRAP, RPS20, YWHAB, SNRPE, RPS25, H2BC12, ATP5F1C, HNRNPH1, TAF15, SLC25A11, RUVBL1, KRT9, RTCB, SLC25A1, DDX21, RPS28, CCT7, HNRNPM, MRPL11, RPL7, PCBP2, RPL4, YBX1, WDR5, RUVBL2, RPS3, SSRP1, MRM3, ARAF, HAX1, PSMC2, CDK1, RPL23, RPL23A, KHDRBS1, SMC3, RPL24, RPL31, IGF2BP1, YBX3, RPS9, DDX3X, HSPA5, LOC102724594, HNRNPH3, RPL10A, HNRNPA3, HSPA1A, RBMX, HNRNPA1, SUB1, RPS8, RPL11, PURB, AKAP8L, PARP1, TUBA1B, HSPD1, FKBP5, HNRNPL, JUP, HNRNPA0, ELAVL1, RPL13, RPL36, IGF2BP2, HSP90AB1, SLC25A3, SNRPD2, YWHAZ, DDX5, RPS12, TUFM, RPL12, PABPC1, RPS16, RPL10, HNRNPA2B1
Column: oncotarget-08-68329-s002.xlsx-198-Unnamed_3
Caption: [13, 14]. The full list and details of these 198 proteins is presented in **Supplementary Table 1**

Genes (14): KRAS, ARAF, YWHAH, NRAS, YWHAZ, PPP2R1A, HRAS, RAF1, YWHAB, CDC37, YWHAQ, YWHAE, BRAF, YWHAG
Column: oncotarget-08-68329-s009.xlsx-Sheet0-Unnamed_3
Caption: two addition Raf1-interacting proteins recorded in Ingenuity Knowledge Base are A-Raf and Raf1 itself (**Supplementary Table 8**)

Genes (69): SRC, ARRB1, PEBP4, YWHAE, MAP2K2, AKT1, RAP1A, MRAS, HRAS, TSC22D3, PHB1, RHEB, PRKCE, GRB10, YWHAZ, PAK2, PRKCA, MAP2K1, MAPK3, PDGFRB, CDC25A, HSP90AA1, KSR1, PAK3, RAP1B, SPRY4, YWHAQ, MAPK1, PPP2R1A, RALGDS, NEDD4L, SGK1, PAK1, UBC, RB1, CNKSR2, PEBP1, BAG1, YWHAB, KRAS, HSP90AB1, STUB1, NRAS, STK3, PRKG1, PPP2CA, YWHAG, CDC37, SFN, PRKCD, BAD, RHOA, RRAS, CNKSR1, PPP2R2B, PRKACA, IGF1R, BCL2L1, RRAS2, PAQR3, PRKCZ, BRAF, SPRY2, PPP5C, XIAP, YWHAH, RANBP9, BCL2, SCNN1B
Column: oncotarget-08-68329-s003.xlsx-sheet1-Supplementary_Table_2_69_interactions_of_Raf1_in_STRING_database
Caption: we exported 69 experimentally validated interacting proteins that had a combined score of >0.9 (**Supplementary Table 2**)

Paper: PMC5620260
